Paper: PMC5066628
Source: Rummagene, which extracts columns of genes from supplementary tables. Genes are given as human symbols even where the study used another organism, and not in the table's order.

Column: supp_057513.116_Supplemental_Table_S2.xlsx-Protein_ID-Gene_Symbol
Caption: Supplemental Material
Genes (218): ACTBL2, ADAR, ALDOA, ALYREF, ANKRD36, ANXA2, APEX1, ATIC, ATP5F1A, ATP5F1B, ATXN2L, BTF3, BTF3L4, C1QBP, CALM3, CAPRIN1, CAPZA1, CAPZB, CBR1, CCT5, CFAP221, CFL1, CHLSN, CIRBP, CNBP, COX6B1, CSDE1, CSNK2A1, CSNK2A2, DDB1, DDX17, DDX5, DHX9, DPY30, DPYSL2, DPYSL3, DUS3L, DYNLL1, EEF1A1, EEF1B2, EEF1D, EEF1G, EEF2, EIF1AX, EIF2AK2, EIF3D, EIF3I, EIF4B, EIF5A, EIF6, ELAVL1, ENO1, EPB41, FARSA, FAU, FKBP4, FLNA, FSCN1, FUS, FXR1, FXR2, G3BP1, GANAB, GAPDH, GNL3, GRSF1, GRWD1, GSTP1, HMGA1, HMGB1, HNRNPA0, HNRNPA1, HNRNPA2B1, HNRNPA3, HNRNPAB, HNRNPD, HNRNPDL, HNRNPF, HNRNPH1, HNRNPH2, HNRNPH3, HNRNPK, HNRNPL, HNRNPM, HNRNPR, HNRNPU, HNRNPUL1, HNRNPUL2, HSD17B10, HSD17B4, HSP90AB1, HSPA5, HSPA8, HSPA9, HSPB1, HSPD1, HSPE1, IGF2BP1, IGF2BP2, IGF2BP3, ILF2, ILF3, KHSRP, LBR, LDHB, LIN28A, LIN28B, LRP2, MAP4, MCRIP1, MDH2, MRM1, MRPL12, NACA, NIFK, NONO, NPM1, NSUN2, NTPCR, NUCLEOLIN, PA2G4, PABPC1, PABPC4, PABPN1, PBDC1, PCBP2, PDIA3, PDIA6, PFN1, PGK1, PGRMC1, PKM, POLR1C, POLR1G, POLR2A, POP7, PPIA, PPIH, PQBP1, PRDX1, PRDX2, PRKRA, PSMA6, PUF60, PURA, PURB, PUS1, RACK1, RAN, RBM14, RBM14-RBM4, RBM4, RCC2, RPL22, RPL22L1, RPL30, RPL38, RPLP1, RPLP2, RPS12, RPS14, RPS17, RPS28, RPS3A, RPS7, RPSA, RTCA, SARS2, SART3, SERPINH1, SFPQ, SNRPA, SNRPD3, SON, SOX2, SRP14, SRP9, SRSF1, SRSF2, SRSF3, SRSF9, SSB, STAU1, STRAP, STRBP, SUB1, SYNCRIP, TAGLN2, TCOF1, TFAM, TKT, TPI1, TRIM28, TRIM71, TRMT112, TRMT1L, TRMT6, TRMT61A, TUBB, TUBB2B, UBA1, UBC, VCP, VIM, WBP11, XRCC5, XRCC6, XRN2, YBX1, YWHAB, YWHAE, YWHAQ, ZC3H4, ZC3HAV1, ZFR, ZNF346, ZNF384, ZNF787
